Source: Rummagene, which extracts columns of genes from supplementary tables. Genes are given as human symbols even where the study used another organism, and not in the table's order.

Genes (1717): URB1, ETV3, IRAG1, LOXL1, ZBED8, KCNMB1, SRF, TRIB1, CHERP, VASN, OPTN, MTLN, NOMO1, SINHCAF, TIMMDC1, GALNT2, ARNT, TADA2A, SERPINA9, ARPC2, AOC2, C2CD3, STUB1, NTN4, WFDC1, PRPF31, SDCCAG8, C3, G6PD, PPM1H, LDB3, NDC1, GPR156, RAPSN, RNF44, NFASC, SNAPC5, CASP3, CDC42BPB, CENPK, CREB3L4, GRK6, CAST, ANK3, VAC14, CHPF, NCAPG, KCTD9, ZNF382, NKIRAS2, SMTN, DDX18, ZNF667, PKMYT1, PLA2G4C, RPRD1A, PRELP, SLC49A4, LRRC8B, CTSZ, VASH1, ITGA9, SGCD, CYB561D1, FAM177A1, MMD, HMGN1, NGEF, DLGAP4, NPDC1, MT1F, MCM3AP, EFNB2, TNFSF15, SPIDR, PCED1B, GLP2R, TNIP3, BLNK, TXN, STIP1, HAUS1, SOS1, SH3TC1, CHST3, ARAP3, TMEM41A, NEMP2, MECP2, ACAA1, PTPDC1, UFC1, ANKDD1A, TMA7, NPAS3, CERK, THRA, SRSF4, TNXB, DENND2D, DOCK9, CELSR2, FAM114A1, KCNE1, FCRLA, PCNT, GMFG, SESN2, FKRP, LRP12, PIM2, DGKQ, MAF1, ZNF329, ZNF596, LMNB1, BARX1, RAB14, PUM3, RNH1, BMF, ITPRIPL2, EIF1AX, HAS3, PLCL1, FBXL2, CALU, CORIN, KRT9, COL7A1, ATP2B4, THY1, GATM, RTL8C, ANKS1A, ASTN2, SGIP1, IKBKE, XRN2, SGCB, HPCAL1, RAB27A, PHF6, NEK2, EDEM2, PIMREG, RAPGEFL1, DHRS1, PTPRU, DRC10, MRAP2, AGMO, ALAS1, METAP1, SLC41A3, ASCC1, CCNDBP1, EXOSC10, DNAJB11, SMIM10L1, PLEKHH1, IL13RA1, DYNLRB1, ASPN, PHYHIP, TMEM192, LPAR1, PPM1D, SCN1B, SMC1A, AP2A1, CDT1, ZCCHC3, APC2, PCNP, REXO4, SLC39A9, ATP6V1D, SPATA20, HRH4, CXCL1, NSF, EPB41L4A, COL4A1, PPIC, ZNF706, PLCXD2, SURF6, DPP3, RPF2, ARB2A, BRD9, GRHL3, CYB5R4, ATOSB, FLVCR2, CCDC51, RBM8A, TBX18, S100A4, ACE, PTGS1, CCDC190, SPTBN1, RWDD4, GIT2, TMEM231, LPIN1, DENND3, DNMT3A, LPCAT4, AHCYL2, NIPSNAP2, PAIP2B, SLC25A14, PEX26, TGFBR3, LDB2, EHD2, GNA12, KRTAP1-1, PLOD1, SGPL1, UBA5, SEL1L3, ADI1, GXYLT2, ACAD8, SSR2, CCL20, PDK1, FBRSL1, MAP6, VGLL4, CAPRIN1, TMX3, EGLN2, TMEM167B, KDM5C, PCYT1A, CENPF, SHANK2, JMJD8, APBB2, ARHGAP39, PLXNB3, GNAI2, RNF185, PFDN4, COQ5, BMPR2, ZHX3, PCDHAC2, FAM120B, ANXA11, ZDHHC6, HLA-E, CREBL2, CD151, RAB29, LMOD1, BEST1, SELENOT, NGRN, GNAQ, STK39, HOXA9, SLBP, RAD51AP1, PLCB3, ADRA2C, COL24A1, UBE2L3, PAK4, SCUBE3, STMN1, CDC42SE1, TMBIM4, USP54, NPHP4, MEAF6, IQCC, VSIG10, USP7, IPCEF1, GAP43, TBCD, WASHC2C, CLIP2, TMEM205, LZIC, LDLR, PDIA6, SCAMP5, DAGLB, UTP25, SPON2, FCRLB, ARMC5, SLC11A2, VPS4B, BEX2, GRK3, TRH, ARMCX2, NDFIP1, USP21, PMM1, SCNN1D, ALCAM, RHBDD3, LBR, ADAMTS7, ALDH1B1, OXCT1, HSD3B7, PRDM11, CNOT11, PI16, SPPL3, NRBP2, AEBP1, IL17RE, KYAT3, PSMC3IP, TACC2, TMPPE, LINGO1, TRPM4, VTI1A, ERI2, GAL, LRRN4CL, SLC7A1, CAP1, CDYL2, ARHGEF11, CD320, SPC25, SLITRK1, FGL2, ZNF263, ARID1A, CYB561, FAM32A, PAFAH1B1, MAN1B1, LY6K, TUSC3, PARP6, PRUNE2, KCTD21, AQP11, ICAM1, ISCU, CXCL2, KDELR2, ZBTB18, TTC12, RNFT2, POLR2L, ATP5ME, TLK1, DOK5, PCNA, C12orf75, PDCL3, H2AJ, FANCA, FKBP2, SEPTIN1, ORAI3, FEZ2, LMBR1L, C8orf34, POLR2F, RDX, ERMN, MYPN, UBA1, FAM180A, AARS1, DMAP1, PCDHGA6, FAIM2, CNPY2, MADD, MBD5, FAIM, VEPH1, UCP2, MYD88, PPP1R14C, EBNA1BP2, PJA1, BLMH, TNS1, IDH3A, TMEM59L, KLHL38, TDP2, IFT57, AMIGO2, BRD7, SLC7A6, PTGR1, SMARCA4, FAM217B, CTDP1, LRRC39, CENPM, PLK2, MTARC1, OLA1, UBP1, MYH11, DNALI1, SLC46A3, DEGS1, AKAP3, DEPDC1, TSLIG3B, EFEMP2, PPP2R5C, ATP6V1C1, FITM2, SLC7A10, REXO1, FBH1, E2F1, DSEL, PTH1R, LTB4R2, B3GALNT1, DECR1, GLI1, TCEAL4, ADCY5, CYREN, EGR3, PIP4K2A, VCP, TACC1, TRPC4, KIFC1, L2HGDH, AMMECR1, ARHGEF17, PPIL2, RBMS3, C14orf39, SPTLC1, KIF20A, TRIM32, MARCHF8, CC2D2A, TREM2, LRP1, FTL, IRS2, FOXP4, ATL1, TIMP4, PRG4, ATP6V1A, PSG5, KCNQ5, MAP3K20, MYBL2, SREK1IP1, MAP3K4, TTLL11, XRCC5, OSR1, ZP3, PDE6A, OGFOD3, CDCA3, FAM161B, PHF13, UVRAG, BACE1, GNA14, CAVIN1, MAPK8IP3, RHEBL1, TNFSF9, NCBP3, HUS1B, P2RX6, SFXN5, MAGI1, ZNF852, GTF2E2, TNFSF14, OXSM, MYDGF, IST1, AGK, ENO2, CAV2, PCOLCE2, QSER1, PIM1, TULP4, RNF8, RNF4, ANGPTL4, OXTR, RAB2A, IL20RB, CALHM2, SLC45A4, TRIM59, PCDHGA12, POLR1G, LONRF1, PARD6B, CNPY4, SMOX, HTATIP2, TTC31, PGAP4, SEPTIN6, BNC1, ACOX3, DDX24, WWTR1, TBC1D22B, ATP13A3, LRP4, PLOD3, OSGEPL1, MYO9B, ACOX2, DUSP19, SLC47A1, RHBDF1, RER1, SLC5A6, PRUNE1, MIF4GD, OLFML2B, PLAGL2, SMPD1, CA5B, IL32, CHMP3, SLC31A2, VPS29, RPS6KB2, SPARC, HOXC8, MAGT1, PURB, MKNK1, RABEP1, ANKRD46, NPTN, CNOT6, PDIA4, BZW2, NOTCH3, PPP2R5D, DYNC1LI2, HCFC2, CPNE3, REPIN1, TMEM128, P2RY1, APOBEC3B, PPFIA2, PGLS, TIGD1, AOC3, OCEL1, BBC3, TMEM204, ANKRA2, NLN, GREB1, C8orf82, UBR7, FTH1, CCDC81, THRAP3, ZNF630, TLR1, DNM1L, TBC1D25, TSPO, ARFIP1, FAM111B, PRDM4, NIPA1, GABARAPL1, MINDY3, EPB41L3, FAM131B, DNHD1, HS3ST1, OLAH, MR1, ACOT13, LRBA, ARHGAP17, UBE2J1, ZNF138, OARD1, ATP11C, TINAGL1, LHPP, GAS2L3, CUL3, MAP1A, MRPS15, DGCR2, HIGD2A, SRXN1, CHST11, DENND6B, AMD1, BPNT2, UBN1, MED11, CHORDC1, SSH1, NLGN1, PCLAF, MT1M, RAD51C, STK32B, ITIH3, KLLN, LGMN, VAV2, KRT34, CKAP4, GTPBP6, DDX54, CKAP2L, RNGTT, CAP2, PTMS, HOOK3, CD36, MFN1, NGLY1, ERP44, RBPJ, SLC14A1, NEK3, ICAM4, ATXN10, CYB561A3, IQGAP3, NHLRC1, RTF1, ARHGEF9, ZNF789, TBP, NIFK, KDM1A, ACTG1, SACK1D, CEACAM19, CPT2, DMC1, TTF2, ZNF586, GOPC, TENT5B, SYNPO, DHTKD1, DAB2IP, INTS12, CNST, RTL6, CDH15, NFIX, AKR1B1, INTS1, TAF9B, MVB12B, USP28, CPE, IRAK1, FKBP14, NR1H2, LEF1, PLPPR4, SLC30A1, TOMM34, EMB, CD63, RAB38, VARS1, EHBP1, MIEF1, AK5, FRRS1L, LYPD5, E2F2, HHIPL1, GRAMD1A, IWS1, EXT2, PPM1F, SCO1, ZNF738, PARP4, TTYH3, CD82, DCAF4, LYAR, SMARCD3, HLX, INF2, IFNAR2, BTBD1, MMP3, BRPF3, AP2M1, FIG4, FGF5, SERF2, GADD45G, CYP27C1, C2, GREM2, MRPS21, PTAFR, C17orf58, SAT1, PRKCA, ACAT1, SAPCD2, BRF1, KCNG1, CXCL5, HNRNPLL, FBXO32, SAA2, TIRAP, PPP3CC, ATF3, PCDHGC3, ZCCHC2, PBK, SH3KBP1, PIGB, UGCG, AZIN2, IFFO1, CLMN, MCFD2, PKD1L2, PLD2, SUSD5, SPG7, ECE1, NOM1, E2F5, TRIM16, KCNK1, PCDH18, RAB11A, MAEA, TUBG2, TGFBRAP1, RNF144B, PDZK1IP1, PMAIP1, SPTY2D1, TMEM168, SGSH, MLXIP, ZFYVE9, AREL1, DPP4, SRP68, ANXA2, CACUL1, ORC6, CPSF4, PRSS3, C1QBP, PIP5K1C, TEP1, GAN, PHETA2, RSU1, GNPDA1, SLIT3, NFKBIA, NIT2, MBD6, GRB14, FNIP1, RNF38, SNRNP27, NOP10, FAM91A1, ADAM15, AKT3, QPCTL, BEST3, RPE, MAST3, CASP7, TGIF1, NOMO3, CTIF, GID4, DCP1B, PLTP, ENDOD1, KDM4D, RAD23A, MYADM, SETD5, GBA2, CCND2, IL34, LOC102724428, UTP6, ACVR2B, RABIF, SLC25A44, SAA1, EXT1, PPP2R3A, TMEM253, XYLT1, GALNT11, ARHGAP19, HDGFL2, FAM222B, DIMT1, SGMS2, NEK4, TP53I13, HTRA3, KHDRBS3, ABCC4, RASL11B, TIFA, NCKIPSD, CTSA, STK16, OSGIN1, MAGEH1, AGTRAP, APOL2, FIP1L1, SYNGAP1, IER5L, ZMIZ1, NINJ1, ZBTB20, PDGFA, IMPA1, TNRC6A, ANOS1, SESN1, KIF11, ANPEP, CDC37L1, AUP1, BRMS1L, CD14, PDPN, LRRC8A, B3GALT6, CD248, STARD3, RASL12, SIGIRR, STAMBPL1, HGF, PTPRJ, OSTF1, ZSWIM5, YIPF1, BRI3BP, ADAMTSL1, PPP4R3A, GCNT3, SPCS3, CNTF, ADPRH, BRWD3, RAB27B, HDAC11, MAN2B2, INHBC, KIF23, B3GNT2, LMNA, EGR1, BLOC1S4, CXXC5, DYNC1I1, TMEM50B, PEX39, ZC2HC1C, ARL10, ANO8, KIF4A, ASAP1, TLN1, PSAP, NREP, OTUD7B, G3BP1, MALL, SPAAR, ACER2, ITGB1BP2, RIT1, EBI3, ADIRF, RILPL1, STRADB, HIGD1A, PIK3R1, NCALD, ACSL1, UBE4B, GADD45A, SLAIN2, SCARF2, REEP3, GRAMD1B, PRKAR2A, PLXNA3, ZNF619, IGSF1, THEMIS, CDC42, DDI2, ABHD15, ELFN1, CPA4, CDK7, TYW2, ADTRP, PTK2, AJAP1, SLX4, PTCHD4, LRRC8C, BHLHE41, MFAP5, C11orf96, ZFP28, PNMA8A, RASGRP2, FRAT2, SIGLEC15, F2R, EHD4, DDX23, DTNB, SYT16, NCR3LG1, LACTB, ANGPTL5, SMARCD2, KCTD5, PLEKHG2, RPL41, MTMR9, CLN5, POPDC3, BLTP3A, ZDHHC11, PRKRA, PLEC, FES, MEOX2, DENR, SALL4, GRIN2C, FASTKD5, MICU3, CSF2RB, CD74, VCL, DELE1, RPL23A, PTN, HOXD8, TRAPPC9, ZBTB34, SQSTM1, NEXN, IMMT, RHOBTB2, RTN4RL1, ALDH3A2, SUB1, WWC3, CHTF18, HMMR, SRRM2, FBXO27, BLM, KATNIP, OPN3, C11orf87, CHMP6, YWHAE, ATAD5, PSME3IP1, FBXO22, SEPTIN2, TRIM44, STOX2, MAPK9, HMGN4, VASP, MARK2, SUPT16H, PRR5L, PSORS1C1, APPL2, TXNDC9, DPY19L1, PPP2CA, SULF1, PCOLCE, LRRC3, HDDC2, TRIAP1, CDK2AP1, ACAA2, RGS5, NFATC3, TMSB4X, HERC4, LNPK, SNX27, STX2, RPS6KA6, ARL6IP6, CKB, FAAH, CD99, THAP10, LRRC57, CRK, SYN1, SRI, PLEKHF1, FDXR, RRM2, TMEM138, HEATR6, FAM3C, RSL24D1, CLSTN3, TWSG1, TXNRD1, MOB4, DNM1, NEURL1B, IKBKB, PAICS, RAC1, PHAX, P3H2, KMT2D, CADM1, ENTREP1, CDH3, TMED7, PYGM, THSD1, PATL1, MAP3K10, AKR1B10, SYTL2, TAFA5, SH2D4A, DNAJC1, MAP1LC3B, RMC1, UCP3, CXCL3, MMP2, EEF1AKMT1, KCNQ4, DCLK1, MED6, COL1A1, TRIM35, CAV1, IL18, JAM3, RPL36AL, PI4K2B, SPDL1, ARFGAP3, ABCC3, CRELD2, LZTS3, SMAD7, MTMR3, SLC35D2, SKAP2, MT1G, KLHL7, COL11A2, MTCH2, ONECUT2, PARVA, WWC1, ZSCAN29, FIZ1, NAPEPLD, DECR2, NIPAL3, BLOC1S6, INTS3, RAB8A, ZC3H18, ZNF814, RUFY1, TCF19, CLEC3B, TAF7, HDHD3, IDH1, YTHDF1, ZNF202, GLYCTK, ATAD3A, RTL8B, POMT1, KRT14, PODN, ULK1, AHCYL1, TOR1AIP1, LDHC, ATP6AP2, PNKP, NQO1, DNAJC14, ICOSLG, PPP1R12C, VTI1B, SLC31A1, CATIP, NIPSNAP3A, TRPC1, SLC37A1, KCNK2, TLE5, SRPK2, CDC14A, EXD2, SIPA1L1, MASP1, MRPL28, TNRC6B, SGTA, SRPK1, AURKB, EPS15, TAPBPL, TCF3, ATG12, RFK, FAHD2B, GDI2, ZBED8L, FGFRL1, PJA2, GALK2, CHD3, ZFP36L1, RPL7, SNAPC2, NXPE3, IGDCC4, WIZ, PLXNA1, CLDN1, NMNAT2, ZNF892, RBM47, RBL1, DYNLT3, PAQR7, TCEAL1, MCM3, PATL2, UFM1, MRRF, ABCA1, CEMIP, REEP5, PSMD8, WASF2, TIMP2, SLC6A8, ACP2, MTF2, ZNF282, CCDC117, MXD1, AGO2, AMPH, MCM4, PPP1R21, GRIK2, RIMS4, MAP7D3, POLD3, RCC2, ANG, SASS6, SSBP4, BCO2, SPSB1, ZYG11B, NIN, RPIA, LSM14B, DCLK3, TBC1D10B, NMB, PDE7A, CGREF1, KLHL9, NKX3-1, CNN1, MXD3, MAPKAPK2, TOP3B, ERLIN2, HIF1AN, SLC24A3, NAV2, DCAF6, CCNJ, CRELD1, LRRC41, RNF2, CAPN2, TGOLN2, LCA5L, PENK, PANK1, PACSIN2, COL6A2, CSTPP1, HOMER3, FARP2, CLTCL1, RAB30, TRAPPC10, ROBO2, CTNNA1, IGFBP2, BAIAP2L2, EID3, JPH2, MBTPS2, STT3A, TCF25, UBE2C, TMEM243, AP3D1, PHLDA3, CUTC, NBN, NEURL2, CAMKK2, ZNF256, CDKN2D, SLC39A13, COL1A2, AJUBA, DENND11, KCNE3, ADK, TONSL, S100A3, WDR1, ACBD5, WDR53, ALPL, STARD5, FAM86B1, TSPAN4, ACOT1, PRTG, RNASEH1, TMEM79, TRPV4, EBAG9, M6PR, SEMA3F, BTD, LRRC61, DAG1, SET, ZFTA, CDCA8, ZNF7, BEND7, RCAN3, BEX4, MT1X, PCSK9, ABHD8, MARCKS, PIGW, INSC, MATCAP1, GTSE1, HNRNPA1, ACAP3, PSCA, GNPNAT1, LY96, MYO1D, MANF, C2orf68, ARMCX1, DLST, ANXA6, DCLK2, RELN, GNS, EEF1AKMT2, KLHL15, MAPKAP1, ADSL, SLC35F5, ABRACL, NECTIN4, TSPAN7, LRRC2, MAPK11, CYFIP2, EHBP1L1, IFITM2, LYNX1, GPCPD1, PITPNM3, MSRA, MLC1, NCOR2, GALC, ARC, DTX3, FRMD4B, DLX1, PABIR2, RPS26, COL22A1, ACVRL1, DCXR, RABEP2, CIBAR1, ZNF551, A2M, MRFAP1L1, SCN3A, TRIR, RADX, TSKU, HOXC13, HACD1, EBF3, HHIP, MCTS2, VSIR, CDK1, RPS6KA3, DPYSL3, HJURP, SLC33A2, ACTR2, C19orf12, POP4, SLC38A6, KLKB1, NMRK1, WDHD1, PALMD, XNDC1N, GLYR1, STK17B, YWHAB, UHMK1, RDH5, CXCL8, AVL9, CNOT9, ERLIN1, SLC44A2, NNT, NFKBIE, S100A6, RGMB, OGDH, SFMBT1, CEBPZOS, DSCC1, UTP11, NOL7, TMEM63B, PHLDA2, RCOR1, CHSY3, BIRC3, ACBD6, C9orf40, KLF11, BCL7C, ARMCX3, RNF14, ADISSP, SH3RF1, MSL1, AGFG1, LONRF3, TNFSF12, PDLIM5, TBKBP1, TUSC2, EIF2B1, CBFA2T2, ESR1, SNX7, ATXN7L3B, TFEC, ACTN1, DIAPH3, RAB40B, CDC23, MMP24, SLC29A1, NCAPD3, AKT1S1, C8orf76, EEPD1, MYO1B, PHF7, PI4KA, PCSK6, MAP3K6, BUB1B, DNAJB13, HHAT, NFE2L3, KHNYN, GALNT18, SRRM3, TBCCD1, SRRD, PLIN2, PPIB, CEP89, SLC48A1, LLPH, GM2A, WIPF1, WNT10B, HOXC10, COX7A1, DDAH2, COL5A3, FARP1, BMPER, FOXK2, CUEDC1, CEP55, ASMTL, TM4SF4, MRPS10, FAM131A, TREM1, LPCAT1, SLC68A1, DLG3, SUN2, GNPTAB, ZNF680, FAM219B, HRCT1, MCRS1, UPRT, PPIP5K2, SYNPO2, MSR1, UBFD1, NAGLU, RMDN1, GTPBP2, ZFP36, RAVER2, RARRES1, INPP5J, CMTM4, MICAL1, CAMTA2, ZNF232, TOM1L2, TMEM175, USP20, KLHL12, MYOF, MRPL35, HMBOX1, LOC102724200, SNED1, CCL26, RTN3, TMEM164, CRIP2, ARSB, CCNY, DTL, ABTB2, MGLL, PAFAH1B2, GPD1L, DOCK1, CNOT1, BAZ2B, LSS, PPME1, CYSRT1, DICER1, KISS1, PF4, MYO10, NAA60, ATP6V1H, NDUFA2, SUCLG2, UBQLN2, MATCAP2, WBP1L, HKDC1, MCM10, ACOT7, TP53INP1, TMCC2, ZNF212, IL1RAP, RIMS1, LEO1, PAIP2, CANT1, CENPA, DUSP5, EPB41, LIAS, ACAN, TK1, ANP32A, CELSR1, RPS6KA4, NRAS, TPM2, SFI1, CCDC148, EMILIN1, MAP2K3, MRPL44, PTGIR, CHST15, CAB39L, TST, ZSWIM6, APELA, GRB2, PHYKPL, KIRREL1, ESCO2, B4GALT1, PARM1, DNAJB1, PDE4A, RPRD1B, SPAG9, GRSF1, STX12, PIGA, BAZ2A, MKI67, TICRR, BRIP1, TEX22, TGFB1I1, LMF2, RASSF5, ACTA2, HAPLN3, CDC123, PBLD, EGFL7, TCIRG1, HIPK2, COXFA4L3, LAMC2, PWWP3A, TKT, C6orf132, TM4SF1, IL17D, CABYR, DDX10, TXNDC12, MICAL3, CPPED1, MAP3K2, COX7B, HDAC7, RCN2, ALS2, FLT1, ZNF652, NADK, DNAAF10, CDC45, MPG, CHD1L, NMT1, SH3PXD2B, MT1E, PKNOX1, PPP1R2, CNTNAP3B, PLK1, PTBP3, ZKSCAN4, NUF2, RFTN1, FAM120C, BCR, SLC25A45, NPL, USP36, GNAI3, RBFOX2, DPM3, HMOX1, TPX2, FECH, AMER1, TTC9, SLCO2B1, MTPN, BTBD3, ARSL, MCTP1, DLGAP5, SLC38A11, FKBP7, FOXM1, RNF139, VWCE, CXCL6, USP6NL, NDC80, STK4, ACTC1, HAS2, PTPN3, ITGB1, CYTH2, NRCAM, PTCH1, JUNB, PCYOX1, KPNA3, ITGA10, FER1L5, AKR1B15, E2F6, BTG2, KIF18B, ZBTB5, ACER3, CDKN3, CSDC2, CNOT6L, H1-0, GDF15, SERINC3, DOP1B, MXRA8, NUDT16, ZSWIM4, LAMA1, HYAL2, CAMLG, APH1B, CPNE1, LAMB1, LIMS1, FKBP9, CLMP, ZNF620, MT1H, MBTPS1, ANLN, HNRNPUL2, EGR2
Column: 41419_2022_5262_MOESM8_ESM.xlsx-untreated_SiRNA_vs_scrambled-padj_0_01
Caption: Table S3

Genes (1712): UBE2C, DOK5, ZNF852, SMIM10L1, FGFRL1, EGR2, ICOSLG, CD36, RABEP2, MXD1, ALS2, PHLDA3, SREK1IP1, SYT16, FAM120B, CREBL2, MCM10, KIF11, HTRA3, COL22A1, FAM86B1, LPCAT4, MYO1B, STMN1, LAMC2, DENND2D, ACTN1, IFNAR2, CDC42, GOPC, ZNF667, ARHGAP39, ANG, PALMD, ZBTB5, OGFOD3, UGCG, HHIP, CCDC81, TMEM231, IST1, EPB41L3, MAPKAP1, MRPS21, KLHL38, KLF11, PAICS, EHBP1L1, PTCHD4, LRP1, SSBP4, KIRREL1, BPNT2, RTN4RL1, MYPN, AHCYL1, CDC42SE1, CPA4, KCNE3, RPL7, MCM3AP, IGSF1, CXCL3, INTS3, MAEA, RAB40B, WASF2, GRHL3, CNTF, CD74, MTLN, FAM120C, PABIR2, CRIP2, ADAM15, HAS3, FAM222B, PPP2CA, CRELD2, RAB29, SLC31A2, RPS6KA6, MBD5, NOP10, MTMR3, PRG4, WASHC2C, DENR, RPL23A, CNOT6L, LRRN4CL, ARMCX2, KCNK2, CTIF, SNAPC5, CEP55, RAB38, TLE5, ANKRD46, SLC33A2, PLEKHF1, STX2, DLST, ALDH1B1, ABTB2, QSER1, PDCL3, HDDC2, CDT1, LZIC, PHF7, ADISSP, MAP1LC3B, EEF1AKMT2, MED11, PHYHIP, SINHCAF, SMPD1, MYO9B, MALL, ZNF738, POLR2L, SMARCD3, REXO1, IL34, ARAP3, B4GALT1, PPME1, RNF44, DDI2, HIF1AN, PCED1B, SLC45A4, PCNT, NXPE3, PLEKHH1, C17orf58, ROBO2, PTPN3, BRWD3, AOC2, CHORDC1, PTGS1, PTPRU, UFM1, PIK3R1, SPIDR, TCF19, TIMMDC1, ARL6IP6, P2RY1, PIP5K1C, OLAH, SUN2, OXTR, KDELR2, IL1RAP, TMEM204, ZCCHC3, SGCB, PRTG, DDX24, TONSL, CCNY, PIGB, TMCC2, RDH5, IL17RE, DDX18, CHD3, MECP2, INTS12, KCNQ5, LPIN1, PHYKPL, PDK1, IFFO1, ATG12, G6PD, TMEM175, TOP3B, RDX, SERPINA9, CRK, MKNK1, ALPL, SERF2, NCBP3, DTX3, HRH4, TMEM253, CAVIN1, CENPM, MVB12B, PPP1R21, MT1E, C8orf82, UBN1, SRRM2, SLC46A3, PLXNA1, TXNDC9, SET, RASSF5, ATXN7L3B, CLIP2, GALNT2, PCSK6, SYNPO2, CDKN3, GATM, CLDN1, ZC3H18, IL13RA1, SLIT3, ZNF263, BBC3, UTP11, SLC37A1, MAGI1, PLK2, ZFP28, JAM3, GTPBP2, PSMD8, AVL9, PLTP, MAP3K20, PPM1H, SLC24A3, MAGT1, STIP1, ZC2HC1C, ZNF586, TUBG2, BNC1, PHLDA2, ATF3, ORC6, DPP4, RSL24D1, HUS1B, CDYL2, H1-0, NEK2, BLOC1S4, B3GNT2, OLFML2B, URB1, ACBD6, UCP3, COL11A2, VASH1, MSR1, BCL7C, INHBC, KCNG1, DLGAP4, IL32, DAB2IP, CAPN2, SRF, CPT2, TMEM205, SLCO2B1, PPP3CC, ACOX2, RADX, PKD1L2, OSTF1, GREM2, FAM91A1, EFEMP2, NCAPG, BEST3, HDHD3, PHF13, DTNB, ZBED8L, DLGAP5, PCNA, CNST, CXCL1, GXYLT2, GAN, LGMN, VSIG10, SH3TC1, ACOT7, AGK, ZNF551, TKT, TNRC6B, VASN, HHAT, C3, KLHL12, ERLIN2, DHRS1, COL6A2, CSDC2, ZSCAN29, KIF4A, BRD7, PCYOX1, ACE, TSPO, GIT2, CAP2, EPS15, TTC9, KCNQ4, AKR1B10, DNMT3A, DUSP5, EDEM2, TGOLN2, PTCH1, RPF2, AP2M1, MINDY3, NDUFA2, P3H2, PMM1, CCDC51, RAB8A, PTH1R, KATNIP, DCLK1, E2F2, TMA7, UBE2L3, RBMS3, SLC49A4, PLPPR4, SRPK2, STX12, VARS1, MIEF1, VASP, GRSF1, BARX1, BLM, ACSL1, ENO2, SLC29A1, FAIM2, LRRC8C, ZNF789, APC2, FAM114A1, TMEM138, AGFG1, HMGN1, TLR1, MYO1D, NOTCH3, FAM219B, SGIP1, EEF1AKMT1, MT-ATP8, RNF38, VSIR, AZIN2, RPS26, MICAL1, ACER2, DCAF6, CERK, NOMO3, STT3A, BRIP1, SRI, LLPH, PLIN2, UTP6, CNOT1, PHF6, TRPC1, FDXR, PPIL2, DGKQ, SLC38A6, RER1, GNS, LDB3, DNALI1, FIP1L1, ATP6V1A, PSAP, EMILIN1, MAPK8IP3, SGPL1, KHNYN, NEK3, ATL1, GRB2, ORAI3, EBNA1BP2, ARMCX3, GBA2, ZNF630, NPL, DNAJC1, HTATIP2, CHPF, USP21, ACAA2, SUSD5, PAIP2, MARCKS, PEX26, IER5L, CDCA3, PAK4, GADD45A, TRAPPC9, NFKBIE, TACC1, TUSC3, AMD1, A2M, FKBP7, ACTL10, CDC42BPB, ATP6V1H, PLEKHG2, IFT57, FITM2, CNTNAP3B, ATXN10, FIZ1, BRMS1L, MAP6, CYTH2, DAG1, HOMER3, NCKIPSD, MAP7D3, SLC39A13, RHBDD3, UVRAG, RAB27A, E2F6, SNX7, HPCAL1, NOMO1, BMPER, PSG5, CCDC190, ANLN, ERI2, TGFB1I1, ATP2B4, SAT1, DPYSL3, DTL, FAM3C, HMGN4, RPS6KA3, PRKCA, DECR2, ACP2, KIF18B, TAFA5, RUFY1, LBR, CTSZ, PLXNA3, TTC12, ESCO2, ADCY5, S100A3, AUP1, GRK6, LDLR, MRRF, LRRC8A, F2R, ACTR2, GDF15, PLD2, HHIPL1, ARB2A, DYNC1I1, EPB41, SPDL1, TLK1, FLVCR2, ARFGAP3, EXD2, TICRR, ADRA2C, PATL1, RAC1, SDCCAG8, VAC14, POLR1G, ACAP3, CD99, PGAP4, PARP4, PIGA, SKAP2, JPH2, STARD3, SRSF4, NIPAL3, THRA, BCO2, MTCH2, CHST15, ERMN, GM2A, HDAC7, BRF1, GMFG, RCOR1, GALNT18, SPC25, KCTD21, COL24A1, GTF2E2, TNS1, KDM1A, ZYG11B, SGMS2, LINGO1, KRT14, PDIA4, DUSP19, SLC25A44, EGR1, HSD3B7, G3BP1, SCN1B, FKBP9, SRXN1, TNXB, HGF, NDC80, MAN2B2, GLYR1, RABIF, SRP68, STUB1, AK5, TEP1, CD320, DDX23, SLC35D2, RILPL1, RAB27B, ADPRH, ISCU, DOP1B, SLC25A14, RCC2, NECTIN4, STK39, RNH1, SH2D4A, DNAAF10, NHLRC1, RPRD1A, NCR3LG1, CLTCL1, NIPSNAP2, ANO8, NBN, SLC41A3, CPNE1, TRH, BZW2, FBRSL1, BEND7, SASS6, ATOSB, CBFA2T2, SAA1, OLA1, GREB1, EIF1AX, DLX1, AURKB, MAF1, COL1A1, COQ5, SPTY2D1, RBPJ, AP2A1, SESN1, ATP6V1D, TMEM79, BLMH, GRIK2, FASTKD5, RWDD4, TMEM59L, FAM180A, REXO4, CNOT11, DDAH2, LMBR1L, RARRES1, SLC14A1, TGFBR3, RBFOX2, LNPK, H2AJ, EXT1, LY6K, ABHD15, CYFIP2, MRPL28, PI4K2B, CENPK, TPM2, ANKRA2, LHPP, UBA5, CUTC, IWS1, OSGEPL1, PDE6A, RTN3, ZSWIM4, DPM3, SPATA20, GCNT3, RAB30, SLC25A45, XRN2, PPM1D, RNGTT, GNAI2, HKDC1, EGLN2, PCDHGA12, TNIP3, MAST3, ABHD8, HRCT1, ARHGEF11, MT1H, ACAA1, ESR1, NFKBIA, UTP25, CEMIP, ITGA10, ZCCHC2, STK4, NR1H2, RAD51C, ZFTA, PCLAF, SLC7A6, LY96, MCFD2, NFE2L3, TSPAN7, ZDHHC6, ZFP36, PRSS3, MT1X, DIMT1, DYNLRB1, GALNT11, PF4, MYDGF, THY1, DMC1, AMPH, MAPK11, PRKRA, SCO1, TRIR, TACC2, MT1F, NAGLU, E2F5, DSCC1, TOMM34, TXNDC12, RNF8, DLG3, ZNF232, CHSY3, KLHL9, ZNF212, IL17D, DNM1L, YIPF1, INF2, TCF3, MCTS2, CTSA, BAIAP2L2, HAUS1, LRRC61, LYPD5, RMC1, GPD1L, SYN1, ANOS1, RRM2, ZSWIM6, GRB14, TADA2A, ZNF329, RNFT2, PLCXD2, ARHGEF9, NPDC1, ZHX3, TSLIG3B, MRAP2, ALDH3A2, CCL20, UCP2, TMX3, ACTG1, AJUBA, CHTF18, GTPBP6, BEX4, MFAP5, PARP6, PLAGL2, LRRC39, CPE, MCM4, LPCAT1, TRIB1, FBH1, ALCAM, ACTC1, FEZ2, WDR1, MMP3, HAPLN3, C11orf87, HMMR, ATP6AP2, CXCL2, DPY19L1, C2CD3, SCN3A, ITIH3, PNMA8A, PUM3, NNT, PJA2, HCFC2, TSKU, NSF, FCRLA, AJAP1, PARM1, UBQLN2, APOBEC3B, HACD1, CMTM4, NCALD, FAM131B, PTPDC1, NOMO2, NIPSNAP3A, CXCL8, PLXNB3, NIPA1, GAS2L3, SLC30A1, NFATC3, GNPTAB, HNRNPUL2, ZNF7, PTPRJ, RNF2, PBLD, ARPC2, MKI67, TBC1D10B, KDM5C, FCRLB, RAVER2, CLN5, RABEP1, NDFIP1, DHTKD1, PCOLCE2, KIFC1, GNAI3, PPP4R3A, GABARAPL1, SMARCA4, RHBDF1, TMEM50B, RASL11B, KCTD5, SCNN1D, PI16, CDK2AP1, COX7A1, IKBKE, SLC6A8, PANK1, IQGAP3, EHD4, TEX22, FBXO22, ADTRP, HDAC11, RPIA, PMAIP1, TLN1, ZNF382, RBM8A, HMOX1, ASCC1, FOXK2, TMEM192, SLC7A1, PCSK9, MMD, RIMS4, ENTREP1, TRPC4, RPS6KA4, VAV2, CYB5R4, SPTLC1, HYAL2, MAP2K3, GRAMD1B, KIF23, MCM3, CHST11, HOOK3, ABCC3, ANXA11, APH1B, SETD5, TENT5B, TNFSF15, TYW2, CYB561, COXFA4L3, CLSTN3, MAGEH1, TM4SF1, EGFL7, CHST3, COL7A1, C19orf12, SLC38A11, OPN3, APBB2, SLAIN2, BEST1, CCL26, EIF2B1, CYSRT1, TGFBRAP1, IKBKB, IDH1, L2HGDH, ZP3, PJA1, SPARC, SLC48A1, PODN, COL5A3, ARNT, HMBOX1, SPAG9, MEOX2, PPP2R5C, FES, ACOX3, SLBP, SRRD, LMOD1, UBA1, CACUL1, ZFYVE9, STAMBPL1, MFN1, BLTP3A, BCR, DNHD1, ACVR2B, TIMP2, LIMS1, TNFSF9, CPSF4, PCNP, OSR1, CPNE3, FTH1, EXT2, NOM1, SCAMP5, PTMS, DCLK3, TMEM63B, YWHAE, ARHGEF17, ARC, TTYH3, MTF2, RASL12, CUEDC1, ATAD3A, PPM1F, RHEBL1, DAGLB, SRPK1, CENPA, GNPNAT1, AP3D1, TMEM128, S100A6, KISS1, SH3PXD2B, GLP2R, PAFAH1B2, PPP2R3A, NUDT16, TTF2, PTGIR, IRAG1, ENDOD1, CADM1, NEURL1B, CDK7, TXNRD1, PARVA, TBX18, PLOD1, EBI3, CKB, KYAT3, SPSB1, LYNX1, BLOC1S6, FLT1, LSM14B, SMOX, FRMD4B, CYP27C1, MADD, RBM47, DIAPH3, PBK, SH3RF1, FRRS1L, CAP1, WNT10B, IPCEF1, BEX2, ATP5ME, NLN, CNPY2, MR1, PRDM4, APOL2, SPCS3, KMT2D, DYNLT3, CASP7, C2, NAV2, ZNF814, SLX4, HDGFL2, DDX54, SFI1, RAB11A, SMTN, AQP11, NCOR2, UHMK1, HERC4, USP7, MYO10, COL1A2, FRAT2, ADAMTS7, GLI1, CANT1, HIPK2, NEXN, RNASEH1, PPFIA2, BTBD3, DECR1, TRIM59, CDC37L1, DCLK2, CDKN2D, NTN4, ACAN, GID4, PDPN, NADK, TNFSF14, ANP32A, SSR2, STK17B, XRCC5, PGLS, ZFP36L1, MCRS1, PCYT1A, MAP3K6, EHD2, SIGIRR, POMT1, PRDM11, PDZK1IP1, HLA-E, SYNGAP1, KIF20A, NKIRAS2, NEK4, AMIGO2, NIN, BTD, MYADM, CABYR, ADAMTSL1, NMT1, ASAP1, ARSB, BAZ2B, TWSG1, EFNB2, SACK1D, CYREN, VWCE, ARFIP1, FAM32A, AARS1, KRT34, CASP3, SULF1, PLOD3, AOC3, DNAJB1, MPG, TXN, ACAD8, STRADB, HOXC13, S100A4, FER1L5, MCTP1, ARSL, SLC68A1, MGLL, DNAJB11, CRELD1, PRUNE1, PCDHGC3, M6PR, IDH3A, TRIM44, LIAS, JUNB, NGEF, MED6, IQCC, LAMA1, CNOT9, CCNJ, NMNAT2, HOXD8, BMF, HOXC8, PYGM, TTLL11, SLC35F5, RNF4, DEPDC1, CDH15, PAFAH1B1, ARHGAP17, INSC, LMNB1, CXCL6, NRAS, AEBP1, MT1M, ABRACL, SAA2, KCNMB1, SMAD7, AMMECR1, CELSR1, PTGR1, CAST, WWTR1, MT-ND3, DMAP1, CLMN, RCN2, ZNF282, PPP1R2, SCARF2, MTMR9, PCDH18, RPL36AL, SERINC3, CAPRIN1, STOX2, HNRNPLL, MRFAP1L1, DYNC1LI2, SRRM3, RPRD1B, ZNF202, POLD3, CD248, TREM1, ZNF596, NMB, FAAH, PRR5L, CREB3L4, SLC47A1, MICU3, TK1, OGDH, PPP1R12C, MOB4, MRPS15, MMP2, GAL, TRIM16, RAPSN, KPNA3, JMJD8, FARP1, CELSR2, SNED1, CCDC148, C1QBP, LRRC3, SMARCD2, CNPY4, MBTPS1, C6orf132, LEO1, CDC23, DNAJC14, NRCAM, ACTA2, PAIP2B, SQSTM1, AKAP3, SPPL3, CAB39L, NRBP2, TUSC2, P2RX6, ZNF138, GPR156, DNM1, PDLIM5, NFIX, CALHM2, DRC10, C11orf96, PKNOX1, MXRA8, NOL7, NIT2, KLHL15, TIFA, BRPF3, KLKB1, TCF25, PTN, DOCK9, TIGD1, DELE1, ADSL, TMEM41A, CNN1, BAZ2A, CATIP, TMEM243, LRRC57, GDI2, PLCB3, TMPPE, NEMP2, MICAL3, PHETA2, WWC1, NPAS3, OSGIN1, CKAP4, ATAD5, SALL4, TMBIM4, VEPH1, ABCA1, DGCR2, GTSE1, CEP89, AKR1B15, KCNE1, PCDHAC2, LDB2, KHDRBS3, EXOSC10, CHD1L, HOXC10, FIG4, SFXN5, TMEM168, FAHD2B, RAD51AP1, TOR1AIP1, ANGPTL5, SCUBE3, TOM1L2, CHERP, EMB, SYTL2, MSL1, CCDC117, WBP1L, BLNK, TM4SF4, WFDC1, MATCAP1, MAP3K10, KLLN, CDK1, ACBD5, BHLHE41, CD14, RNF185, WIPF1, TINAGL1, NUF2, BTG2, PFDN4, CNOT6, TREM2, AHCYL2, ATP11C, TP53INP1, RHOBTB2, PLA2G4C, SUB1, ADIRF, CA5B, SHANK2, EBF3, ECE1, THSD1, KCTD9, CXXC5, USP20, CSTPP1, REEP5, VGLL4, DCAF4, FKRP, EHBP1, ITGA9, CC2D2A, FKBP2, POLR2F, CD63, PPIC, C9orf40, OTUD7B, SGSH, UBR7, CALU, CHMP6, TBKBP1, RNF144B, ATP13A3, LZTS3, RBL1, ANPEP, TDP2, ULK1, ABCC4, PLK1, CD82, RNF139, SPG7, ZMIZ1, ZBTB34, SYNPO, FECH, BACE1, SOS1, LDHC, DEGS1, GNA12, PDGFA, FBXO27, HIGD2A, ACAT1, USP36, NPHP4, AMER1, VTI1A, TMSB4X, RTL6, PRRC2B, PPP1R14C, SPON2, LOXL1, B3GALT6, PSMC3IP, ACVRL1, PDIA6, NGLY1, ANKDD1A, ATP6V1C1, NKX3-1, ZBED8, PI4KA, TRPV4, OXCT1, ZNF706, TMEM164, LTB4R2, KRT9, CCND2, COX7B, TST, PACSIN2, DPP3, RNF14, TCEAL1, SFMBT1, EGR3, MAP3K2, PSME3IP1, CXCL5, IFITM2, PEX39, CD151, CAMKK2, HNRNPA1, SNX27, GRIN2C, MXD3, LPAR1, HJURP, FGF5, METAP1, ALAS1, HEATR6, MAN1B1, PIGW, MMP24, PKMYT1, CAMTA2, CEBPZOS, NPTN, SEL1L3, DOCK1, EBAG9, MIF4GD, TCIRG1, CPPED1, E2F1, MRPL44, TRPM4, KLHL7, RTF1, DCP1B, LRRC41, CORIN, MAPK9, CTDP1, WDHD1, TMED7, PIP4K2A, SLC7A10, CTNNA1, DENND3, YTHDF1, SNAPC2, GNA14, WDR53, SNRNP27, RAPGEFL1, TRIM32, ICAM4, IL20RB, APPL2, USP6NL, CEACAM19, PNKP, APELA, AGO2, THAP10, ZBTB18, CSF2RB, RAB14, SGTA, NQO1, EID3, LRRC8B, FNIP1, CAV1, SEMA3F, NMRK1, C8orf76, NINJ1, ACER3, BIRC3, UBE4B, PARD6B, ETV3, KCNK1, WWC3, PURB, SLITRK1, GALK2, ITGB1, DCXR, C2orf68, SUCLG2, LRP12, ZNF680, FOXM1, PENK, TULP4, PRKAR2A, PIMREG, BUB1B, LRP4, PPP2R5D, TCEAL4, RCAN3, ERLIN1, SIGLEC15, ANXA2, LONRF3, ASPN, RIMS1, PSORS1C1, CENPF, IMPA1, DICER1, MLXIP, LRBA, CIBAR1, SPAAR, LYAR, PRPF31, MRPL35, CYB561A3, FANCA, HOXA9, THEMIS, PDE4A, MAPKAPK2, CDCA8, SLC39A9, ZNF256, OARD1, SLC31A1, PAQR7, TRAPPC10, C8orf34, TIRAP, TAPBPL, MEAF6, PTBP3, TNRC6A, SLC44A2, PCDHGA6, HS3ST1, OCEL1, COL4A1, MARK2, ACOT1, B3GALNT1, ZNF652, TRIAP1, ONECUT2, MLC1, CKAP2L, ICAM1, ZBTB20, PTAFR, IRAK1, AKT3, PTK2, SIPA1L1, IGFBP2, RGMB, VPS4B, VPS29, STARD5, AKT1S1, SH3KBP1, FBXL2, RAD23A, TP53I13, RMDN1, C12orf75, KDM4D, DENND6B, SESN2, DSEL, STK16, MYOF, NDC1, FAM177A1, INTS1, PPIB, SLC11A2, NCAPD3, REPIN1, MANF, MSRA, LRRC2, DDX10, RGS5, ZKSCAN4, TPX2, OXSM, GRAMD1A, LCA5L, TAF7, IRS2, NIFK, TBC1D22B, FOXP4, REEP3, TRIM35, AGTRAP, ITPRIPL2, PPIP5K2, CHMP3, VCL, NLGN1, QPCTL, SLC5A6, CLEC3B, SAPCD2, RTL8C, VTI1B, CDC123, IMMT, GLYCTK, UBFD1, AGMO, FAM161B, RFK, GADD45G, AKR1B1, THRAP3, GRK3, STK32B, AREL1, ZDHHC11, TMEM167B, PHAX, LMF2, MAP3K4, ASTN2, RASGRP2, PRUNE2, HLX, CDC45, TBCCD1, PIM2, XYLT1, UBE2J1, RIT1, PSCA, CCNDBP1, IL18, CGREF1, UPRT, ARHGAP19, SPTBN1, RSU1, MATCAP2, C14orf39, POPDC3, ACOT13, PCOLCE, WIZ, BMPR2, FAM217B, PLEC, CYB561D1, ELFN1, MT1G, HIGD1A, BTBD1, RFTN1, RTL8B, MBD6, FARP2, RPL41, SURF6, ANK3, KRTAP1-1, SSH1, TNFSF12, FAM111B, FAIM, LSS, HAS2, PLCL1, LEF1, RPE, SELENOT, BRD9, POP4, NGRN, MAP1A, USP54, SUPT16H, ZSWIM5, ARL10, NFASC, PDE7A, PRELP, SMC1A, DNAJB13, RPS6KB2, CAMLG, ARMC5, GALC, NREP, EPB41L4A, MYBL2, ZNF620, SGCD, FAM131A, CLMP, TTC31, GPCPD1, ZNF619, ANKS1A, CDC14A, TGIF1, UFC1, MYH11, MTPN, TBCD, USP28, ARID1A, ADK, ITGB1BP2, LAMB1, NAA60, PIM1, YWHAB, GNPDA1, RAB2A, IGDCC4, MBTPS2, CDH3, ARMCX1, GNAQ, PITPNM3, LACTB, MYD88, NAPEPLD, LONRF1, TBC1D25, CAV2, ERP44, LMNA, TIMP4, FGL2, FKBP14, MRPS10, MASP1, VCP, FBXO32, NEURL2, PATL2, TAF9B, UBP1, FTL, CUL3, ADI1, DENND11, RELN, EEPD1, OPTN, GAP43, BRI3BP, ASMTL, TFEC, TSPAN4, ANXA6, TBP, INPP5J, ANGPTL4
Column: 41419_2022_5262_MOESM8_ESM.xlsx-untreated_SiRNA_vs_scrambled-Unnamed_1
Caption: Table S3

Paper: PMC9509360 (part 2 of 2)
